Paper: PMC12191054
Source: Rummagene, which extracts columns of genes from supplementary tables. Genes are given as human symbols even where the study used another organism, and not in the table's order.

Column: children-12-00697.nxml-Table_3-Items
Genes (7): ACP5 ACP3 ACP2 ACP6 ACP1 ACP7 ACP4
